Paper: PMC6131613
Source: Rummagene, which extracts columns of genes from supplementary tables. Genes are given as human symbols even where the study used another organism, and not in the table's order.

Column: mmr-18-04-3599.nxml--Gene_symbol
Caption: sphingosine-1-phosphate receptor 1 (S1PR1). Among these genes, TP53 had the highest node degree (degree=53; **Table III**)  Top 10 hub genes ranked by degreeTP53CXCL8TSPAN4LPAR2ADCY3PIK3R1NMUCXCL12FOSS1PR1
Genes (10): ADCY3, FOS, TP53, CXCL8, S1PR1, NMU, TSPAN4, CXCL12, PIK3R1, LPAR2
